Gene lists read by software from the paper's tables and supplementary files (Rummagene). Names were converted to human gene symbols, whatever the organism studied; row order is not kept.

Genes (24): A1CF, ABCG2, ATXN2, BAZ1B, CLNK, GCKR, HLF, HNF4G, IGF1R, INHBB, INHBC, NFAT5, ORC4, PDZK1, RREB1, SFMBT1, SLC16A9, SLC17A1, SLC22A11, SLC2A9, TMEM171, TRIM46, UBE2Q2, VEGFA
Column: Data_Sheet_1.docx-3-Gene
Caption: the MRC-IEU UK Biobank GWAS pipeline (Elsworth et al., 2017), see more details in **Supplementary Note 1**  Click here for additional data file

Genes (5): ABCG2, SLC17A1, SLC22A11, SLC22A12, SLC2A9
Column: Data_Sheet_1.docx-6-Gene
Caption: the MRC-IEU UK Biobank GWAS pipeline (Elsworth et al., 2017), see more details in **Supplementary Note 1**  Click here for additional data file

Paper: PMC8297413
